Source: Rummagene, which extracts columns of genes from supplementary tables. Genes are given as human symbols even where the study used another organism, and not in the table's order.

Genes (344): ACBD3 ACOX1 ADAMTS3 ADCY3 ADCYAP1 ADGRG1 ADRA1A ADRA1D AFM AGRN AGT AGTR1 ALDH2 ALYREF ANGPT2 ANKS1A ANXA7 AP2B1 APOA1 APOA4 APOC1 APOE APP AR ARAF ARG1 ARHGAP24 ARHGDIA ARHGEF17 ARHGEF28 ATF4 ATG5 ATG7 ATN1 ATXN7 B4GALNT1 BCL2L12 BCO1 BDNF BMP6 BRD2 BRINP1 C3AR1 C5 CALCA CCK CCN2 CCND1 CCNDBP1 CCNQ CD38 CD40 CD40LG CDC37 CDC42 CDK10 CDK5R1 CDO1 CEBPA CFD CFI CHUK CIC CIP2A CLPX COL10A1 COL9A1 COLGALT1 CPEB4 CREB1 CREBBP CREM CRY1 CRY2 CSF1 CSF2 CSK CST5 CTNNB1 CX3CR1 CYBA CYTL1 DAB2IP DEF6 DNAJA4 DRD2 DST EBF1 EGFR EHD3 EIF2AK3 ELN EP300 EPAS1 EPGN ERBB2 ERCC4 ESR1 ESR2 ETV5 EXOSC10 F2 F2RL3 F3 FAF2 FBXO25 FBXW7 FERMT2 FGF14 FGF19 FGF2 FGF20 FOXA1 FOXA2 FOXL2 FOXN4 FOXO1 FOXO3 FOXO4 FXN G6PC1 GABRD GABRG2 GAD1 GAS2L3 GATA4 GCG GDF2 GFRA1 GNA14 GNA15 GNAQ GNRH1 GPER1 GPHA2 GPHB5 GRAP GRB10 GRM3 GTF2I GTF2IRD1 HDAC2 HGF HGS HIF1A HMGA1 HNRNPD HNRNPL HNRNPLL HOXA9 HRAS HSF1 HSP90B1 HSPA5 HSPG2 HTT IBTK ID3 IDH2 IDO1 IFNG IFT88 IGFALS IGFBP2 IGFBP4 IKBKG IL13 IL3 IL5 IL6 INS INSIG1 ITGA3 JPH2 JUNB JUND KCND2 KDELR1 KIF22 KIF3A KIFAP3 KLF3 KRAS LCAT LEPROT LEPROTL1 LIF LOXL2 MAP2K6 MAPK14 MAPK8IP2 MAPT MBD1 MECOM MED28 MEX3C MIA MICU1 MKNK1 MS4A1 MT-CO1 MT-ND1 MTOR MYOC NABP1 NAGLU NCEH1 NCK1 NCOA1 NCOA6 NDFIP1 NEDD8 NEUROD2 NEUROG1 NEUROG3 NFASC NFE2L2 NFKBIA NID1 NMB NOCT NPPB NPS NPVF NR3C2 NRAS NUP107 OGA OMG OPRK1 P2RY1 PACS2 PARVA PCOLCE2 PCSK4 PDIA6 PELP1 PENK PER2 PEX5L PHOSPHO1 PKIA PKN1 PLB1 PLEKHA1 PLEKHA2 PLEKHM1 PLPP3 PML PNKD PNPLA8 POR POU4F1 POU4F3 PPP3CA PPY PRKAA1 PRKAA2 PRKACA PRKAR2B PRKDC PROM1 PSEN1 PTGER1 PTH PTPN11 PTPN6 PTPRCAP PTPRG PTS RAB27B RAB5B RAB7A RAMP3 RANBP10 RANBP2 RASGRF1 RBM17 RELA REN RET RNF20 RNGTT RORA S100A9 SCN7A SFN SFTPA2 SGK1 SGPP2 SGTA SH3GLB1 SH3KBP1 SH3TC2 SLC13A1 SLC1A2 SLC39A14 SNCA SNRPE SOD1 SOX2 SOX9 SP1 SP3 SPHK2 SPR SPRY2 SPTBN2 SPZ1 SREBF2 SRI STXBP3 TAF7L TAL1 TAS1R3 TAX1BP3 TBPL1 TCF3 TCF4 TCOF1 TENM1 TFAP2C TH TNF TNNC1 TNR TOR2A TOX4 TPH2 TRPV1 TWIST1 UBE2V1 UBQLN1 UTS2R VCAN VEGFA VLDLR VPS36 WBP2 WNT1 WNT5A WNT7A ZBTB7A ZFAT
Column: 41598_2020_67966_MOESM7_ESM.xls-Upstream_Analysis-2000-2019_QIAGEN_All_rights_reserved
Caption: data from IPA analysis of the abstinence effect can be found in the Table **S1**  Supplementary table S1

Genes (302): ACACB ACLY ACOX1 ADCY5 ADCYAP1 AGT AKT1 ALDH1A1 AMER1 APOE APOH APP ARID2 ASCL1 ASPN ATN1 ATP2A2 ATP2B4 ATP7A ATP7B BDNF CA9 CASZ1 CCDC3 CD5 CD86 CDC20 CDC27 CDC42 CDKN1A CDKN1B CDR2 CELA1 CHCHD5 CHRNA1 CLASP2 CLOCK CNTF COMMD1 CREB1 CREBBP CREBZF CREM CSF3 CSNK2A1 CST5 CTNNB1 CTNNBIP1 CYP3A4 CYP4A11 CYP51A1 CYP7A1 DBI DCX DDOST DGCR8 DNAH8 DNM1 DNMT3A DPP10 DYSF EDAR EGF EGR3 EIF2AK4 ELAVL4 EN1 EN2 EP300 EPAS1 ERAP1 ERBB2 ERBB3 ESR1 ESR2 ETV5 F2R FGF10 FGF2 FGF4 FMR1 FOS FOXA2 FOXO1 FOXO3 FOXO4 FOXP3 GABBR1 GABBR2 GCG GCK GDNF GJA8 GLDN GNA15 GNG2 GREM1 GRM3 GSX2 GYS2 H1-6 HIC1 HIF1A HMGA1 HNF4A HNRNPA1 HNRNPA2B1 HOXA3 HPX HRAS HSD11B1 HSPA9 HTT IAPP IDH1 IFNA4 IFNK IFT88 IGF1 IKZF3 IL13 IL18 IL1B IL22 IL2RG IL3 IL33 IL5 IL6 INSIG1 INSIG2 ISL1 JAK2 JUN JUNB KCND2 KCND3 KCNIP1 KDM3A KDM4A KDM5B KHSRP KIF3A KLF2 KLF3 KLF5 KRAS LDLR LEF1 LEPR LGALS1 LGMN LMNA LRP4 LY75 MAF MAP2K5 MAP4K4 MAPK9 MAPT MARK2 MAX MBTPS1 MEF2D MFSD2A MGAT3 MITF MKNK1 MTOR MUC1 MYC MYCN MYOC NCOA2 NCOA4 NET1 NEUROG1 NFASC NFYB NGF NGFR NKX2-1 NOSTRIN NOTCH3 NPC1 NPPB NR1D1 NR3C1 NRAS NRCAM NRG1 NRG4 NSUN6 OGA OLIG2 OLR1 ONECUT1 PAK1 PAX6 PAX9 PDE8A PDLIM2 PDX1 PEX5L PGR PHOX2A PIAS1 PIK3CA PKD1 PKP2 PLIN1 PLIN5 PLP1 PML POR POU4F1 PPARG PPARGC1A PPARGC1B PPP3CA PRKAA1 PRKAA2 PRKAG3 PRKCA PSMB5 PSME3 PTEN PTF1A PTP4A1 PTPN1 RAB23 RBP4 REL RHO RNF17 RORA RPE65 RPTOR RXRA S100A8 S100A9 SCAP SERPINA3 SH3TC2 SIRT2 SIRT3 SLC13A5 SLC16A2 SLC6A3 SMAD4 SNCA SNF8 SOAT1 SORL1 SOX2 SOX5 SOX9 SP1 SPIB SPIC SPINT2 SPRY1 SPTBN2 SREBF1 SREBF2 SS18 STAT1 STAT3 STOX1 SULF2 SUMO2 SUMO3 TAC4 TAL1 TAS1R3 TBXT TCF12 TCF7L2 TGFB1 TGFB2 TGFB3 TGM2 THBS4 THRSP TNF TNFSF18 TP53 TP73 TRIB1 TSC2 UCHL1 UCP1 USP22 WNT3A WNT5B WWP1 XRCC5 YAP1 ZBTB17 ZDHHC7 ZNF148 ZNF219
Column: 41598_2020_67966_MOESM9_ESM.xls-Upstream_Analysis-2000-2019_QIAGEN_All_rights_reserved
Caption: data from IPA analysis of the incubation effect can be found in the Table **S3**  Supplementary table S3

Genes (302): ADCY1 ADCY5 ADM ADTRP AGRN AGT AIP ALG10 ALG5 ALG6 ALG8 ALS2 ANGPT2 ANK3 ANTXR1 ANXA13 APC APOE APP AR ARHGAP24 ASCL1 ATN1 ATP7B AXIN2 BARHL2 BARX1 BARX2 BCL2L12 BDNF BMP2 BMP6 BRCA1 BRD2 C3 C3AR1 C5 CCN2 CCN5 CCN6 CD38 CD5 CDC14B CDK5R1 CDKN2B CEP78 CFD CFI CHGA CHRNA1 CIP2A CLDN7 CLPX CLTA CLTB COL10A1 CPE CPEB3 CREB1 CREB3L2 CREBBP CSF1 CSF3 CSNK2A1 CTBP1 CTNNB1 CTSE CTSG CTSZ CUL7 CYP1A1 CYP1B1 CYP3A4 CYP7A1 DAB2IP DCLK1 DEF6 DHH DIO2 DOCK1 DYSF E2F6 EBF1 EPAS1 ERBB2 ERG ERMN ESR1 ESR2 F2 FAS FBXO42 FFAR3 FGF2 FRS2 FSIP1 FZD4 FZD8 FZD9 GABBR2 GDNF GFUS GLS GNA11 GNA14 GNB1 GPI GPR174 GPR87 GRIA2 H1-6 HACE1 HGF HHIP HIF1A HMGA1 HMGB1 HNF4A HNRNPA2B1 HOXA11 HSD11B1 HSPA5 HSPA9 HTT IDO1 IFNK IFNL4 IGF1 IGF2 IGFBP4 IKZF1 IKZF3 IL18 IL1A IL1R1 IL2 IL6 IMMT INHA INPP5D IPMK ITGAM ITIH5 JPH2 JUN JUND KDELR1 KDM6B KHSRP KIF22 KMT2D LAMC1 LEF1 LGI1 LIF LPXN LY75 LY86 MAF MAP2K6 MAPK1 MAPK14 MCAM MED12 MED13L MED28 MESP1 MESP2 MFSD2A MGAT4C MIA MKNK1 MOGS MT-CO1 MT-ND1 MTM1 MTOR MYC MYH11 MYH7B MYL11 MYOC NCOA2 NET1 NEURL1 NEUROD6 NEUROG1 NFASC NFIB NKX2-1 NOSTRIN NOTCH3 NPC1 NPPB NRG1 NRTN NUPR1 OLIG2 OPCML OSM OTX2 OVGP1 PAFAH1B2 PAFAH1B3 PARVA PCDHGA1 PCDHGA3 PCDHGB1 PCDHGB2 PCDHGB4 PCSK4 PCYT1A PDCD1 PDLIM2 PDZK1IP1 PEX5L PF4 PGR PHOX2A PIGR PKN1 PLB1 PLCD1 PLG PLP1 POR POU4F1 PPID PPP1R9A PPP3CA PREX1 PRKAA1 PRKAA2 PRKG2 PTEN PTH PTHLH RAB27B RAE1 RANBP2 REST RET RGCC RIC8B RIN1 ROR1 RUNX2 RXFP1 S100A9 SBDS SF1 SFPQ SGK1 SGPL1 SH2D5 SH3TC2 SIRT2 SKIL SLC12A5 SLC29A1 SLC6A3 SLCO1B3 SLITRK5 SNAI1 SOX11 SOX2 SOX4 SP110 SPDEF SPIB SPTBN2 SPZ1 SREBF1 SRSF10 STX3 STXBP3 TBX18 TCF3 TCF7L2 TFAP4 TGFB1 TGFB2 TGFBR1 TIAM1 TLX3 TNFRSF17 TNFRSF1A TNNC1 TNR TP53 TP73 TRIM72 TSC2 TSLP TWIST1 UGT8 ULK1 ULK4 VEGFA WNT3A WNT5B WT1
Column: 41598_2020_67966_MOESM8_ESM.xls-Upstream_Analysis-2000-2019_QIAGEN_All_rights_reserved
Caption: data from IPA analysis of the housing effect can be found in the Table **S2**  Supplementary table S2

Paper: PMC7347882
